Paper: PMC9691823
Source: Rummagene, which extracts columns of genes from supplementary tables. Genes are given as human symbols even where the study used another organism, and not in the table's order.

Column: jmedgenet-2022-108476supp001.pdf-6-CEP290
Genes (5): CEP290, DYNC1H1, NPHP1, OFD1, TMEM67
